Paper: PMC7441297
Gene lists read by software from the paper's tables and supplementary files (Rummagene). Names were converted to human gene symbols, whatever the organism studied; row order is not kept.

Column: iovs-61-10-13.nxml--Name
Caption: and 1248 downregulated circRNAs in ARCCs. The top 20 altered circRNAs are listed in **Table 4**  Top 20 Differently Expressed circRNAs in ARCCsCHD9N4BP2L2RP11-122F24.1STRBPSTK3DNTTIP2ISYNA1KANK1R3HDM1APLP2FAF1ATXN10WRNOSMR-AS1SIRT5TNPO3CLNS1AWDR66MAP3K13TDRD3
Genes (6): ALKBH5 FTO GAPDH METTL14 METTL3 WTAP

Column: iovs-61-10-13.nxml--GeneName
Genes (18): APLP2 ATXN10 CFAP251 CHD9 CLNS1A DNTTIP2 FAF1 ISYNA1 KANK1 MAP3K13 N4BP2L2 R3HDM1 SIRT5 STK3 STRBP TDRD3 TNPO3 WRN
